Paper: PMC7982854
Gene lists read by software from the paper's tables and supplementary files (Rummagene). Names were converted to human gene symbols, whatever the organism studied; row order is not kept.

Column: fimmu-12-637164.nxml--Gene_symbol_and_name; Data_Sheet_3.docx-2-Gene; Data_Sheet_3.docx-3-Assay; Data_Sheet_3.docx-4-Assay; Data_Sheet_3.docx-5-Assay; and 1 more
Caption: derived signatures were further validated in two publicly available gene expression studies (5, 28) (**Supplementary Material**)  Click here for additional data file
Genes (7): FCGR1A, PRDM1, ARG1, GBP6, ZNF296, C1QB, TMCC1
